Paper: PMC7058147
Gene lists read by software from the paper's tables and supplementary files (Rummagene). Names were converted to human gene symbols, whatever the organism studied; row order is not kept.

Column: v1.xml-Table_7-Transporter
Genes (6): LAT2, SLC1A5, SLC38A1, SLC38A2, SLC38A3, SLC38A5
